Source: Rummagene, which extracts columns of genes from supplementary tables. Genes are given as human symbols even where the study used another organism, and not in the table's order.

Genes (25): ATXN10, BACH2, CAMTA1, CMTM3, CORO1C, CTDP1, FLNA, FOXM1, GDI2, KRABD5, MMP2, MYLK, NEK6, NUP214, OAT, PKD2, PMS1, PTK2, RASSF2, RMND5A, SAE1, SMO, SMURF2, TOP6BL, ZNF609
Column: CAI2-2-463.nxml--Gene_symbol
Caption: application of circRNAs as biomarkers and therapeutic targets in HNC is promising. (Figure 1, **2**)  Potential metastasis‐associated circRNAs involved in EMT, migration and invasion of HNCOATSMOPTK2RMND5AGDI2CAMTA1ATXN10FLNAPKD2−ZNF720CMTM3ZNF609CTDP1CORO1CC11orf80PMS1RASSF2SAE1MYLKSMURF2NEK6NUP214BACH2FOXM1MMP2

Paper: PMC10730008
